Gene lists read by software from the paper's tables and supplementary files (Rummagene). Names were converted to human gene symbols, whatever the organism studied; row order is not kept.

Genes (131): AMH, BMP2, BMP7, CCL1, CCL11, CCL13, CCL15, CCL16, CCL17, CCL19, CCL2, CCL20, CCL21, CCL22, CCL23, CCL24, CCL25, CCL26, CCL27, CCL28, CCL3, CCL5, CCL7, CCL8, CCN2, CD40LG, CD70, CLCF1, CSF1, CSF2, CSF3, CTF1, CX3CL1, CXCL1, CXCL10, CXCL11, CXCL12, CXCL13, CXCL16, CXCL2, CXCL3, CXCL5, CXCL6, CXCL8, CXCL9, EDA, EGF, EPO, FASLG, FLT3LG, GDF5, GH1, GH2, HGF, IFNA10, IFNA14, IFNA16, IFNA17, IFNA2, IFNA21, IFNA4, IFNA5, IFNA6, IFNA7, IFNA8, IFNB1, IFNE, IFNG, IFNK, IFNW1, IL10, IL11, IL12A, IL12B, IL13, IL15, IL17A, IL17B, IL18, IL19, IL1A, IL1B, IL2, IL20, IL21, IL22, IL23A, IL24, IL25, IL3, IL4, IL5, IL6, IL7, IL9, INHBA, INHBB, INHBE, KITLG, LEP, LIF, LTA, LTB, OSM, PDGFA, PDGFB, PDGFC, PLEKHO2, PPBP, PRL, TGFB1, TGFB2, TGFB3, TNF, TNFSF10, TNFSF11, TNFSF12, TNFSF13, TNFSF13B, TNFSF14, TNFSF18, TNFSF4, TNFSF8, TNFSF9, TPO, TSLP, VEGFA, VEGFB, VEGFC, VEGFD, XCL1
Column: oncotarget-06-25320-s002.xlsx-Table_S1-epithelial-cytokines_in_tumor_epithelium; oncotarget-06-25320-s003.xlsx-Sheet1-cytokines_in_tumor_stroma
Caption: carcinoma in situ, 18 invasive ductal breast carcinoma, and 28 normal breast samples (GSE14548) (**Supplementary Table S1**)

Paper: PMC4694834
